Paper: PMC7286919
Gene lists read by software from the paper's tables and supplementary files (Rummagene). Names were converted to human gene symbols, whatever the organism studied; row order is not kept.

Column: 41467_2020_16758_MOESM3_ESM.xlsx-Supplementary_Fig_9-a_WT_vs_Klf3_KO_mRNA_levels_of_Metrnl_Penk_and_Il33_in_whole_subcut_AT
Genes (18): KLF8, KLF14, KLF11, KLF13, METRNL, KLF10, KLF12, KLF16, KLF1, KLF4, KLF3, KLF5, KLF2, KLF17, KLF6, KLF15, KLF7, KLF9
